Paper: PMC6427931
Source: Rummagene, which extracts columns of genes from supplementary tables. Genes are given as human symbols even where the study used another organism, and not in the table's order.

Column: medscimonit-25-1903.nxml--Gene
Caption: RFX7, MBNL3, SEC24C, FBXO32, ZNF800, ZNF532, RAB1A, AKTIP, SLC13A3, PPM1A, CNOT6L, PCMT1, and BRSK1 (**Table 5**)  The intersection genes between peripheral blood mononuclear cells and urine sediments and their regulatory miRNAsRFX7MBNL3SEC24CFBXO32ZNF800ZNF532RAB1AAKTIPSLC13A3PPM1ACNOT6LPCMT1BRSK1
Genes (18): RAB1A ZNF800 RFX7 CCL5 SLC13A3 SEC24C PPM1A AKTIP ZNF532 MBNL3 MAPK15 CDK1 FBXO32 PCMT1 BAX MAPK11 BRSK1 CNOT6L

Column: medscimonit-25-1903.nxml--Gene_symbol
Genes (13): PPM1A ZNF800 RFX7 SEC24C AKTIP ZNF532 BRSK1 FBXO32 SLC13A3 RAB1A CNOT6L PCMT1 MBNL3
